Gene lists read by software from the paper's tables and supplementary files (Rummagene). Names were converted to human gene symbols, whatever the organism studied; row order is not kept.

Genes (108): ABCB9 ALOX5 GALT UXS1 PRLR EEF1A2 DHRS9 ALPI SDR9C7 ACSM5 DHRS7 CFH ABCA5 GOT1 GPX5 ABCG4 NDOR1 G6PD NPPA ABCB6 ALDH9A1 ABCB4 ACO2 ATIC ATP6V1B2 AMT BDH2 OSGEPL1 CTH ASRGL1 MME AMPD3 CBS ABCG2 PECR CANT1 ABCC3 ACAD11 ABCA2 GSTA2 E2F1 GPX4 ABCC4 DLD ITGA2B GGT1 HTRA2 PFKFB4 SOD2 TYMS PDPR MPI ABCB5 GBE1 GMPS ABCD1 PNP TP53RK EMCN MGST2 ACSM3 APP ABCB1 TXNRD3 HSD17B11 ALDH4A1 ABCC8 UBA52 ABCA10 ABCG8 GOT2 ABCC10 ACVR1 ABCB8 TNF ARG2 DHDDS ALDH3A1 ENPP1 ABCC6 ALPG ALDH1L1 GGTLC1 ABCC11 ABCG1 ABCC9 GSTZ1 NPPB KHK ACP1 P3H1 PFKL ANKAR CS ABCA6 ABCA9 ENTPD4 IDE GGT5 SART3 ALDH3B1 YY1 SLC37A4 ABCA12 NOS3 TAP2 ALDH16A1 AGMAT
Column: 12864_2019_6398_MOESM1_ESM.xlsx-E_coli_EC4115-Unnamed_1; 12864_2019_6398_MOESM1_ESM.xlsx-E_coli_TW14359-Unnamed_1
Caption: of host-pathogen interactions identified for each of the studied strains is presented in Table **1**  Additional file 1. List of predicted Host Pathogen Interactions (HPIs) for the studied host-pathogen models

Genes (101): IMPDH1 ABCC8 SLC37A2 ABCA6 ABCA2 NMNAT2 PPIA NDUFS2 DLD ALDH3B2 ABCG4 AK2 AK7 ABCC9 H6PD GOT2 CASK OGDH CTH ABCB1 CCDC6 ABCC4 DPEP1 SDR16C5 ENTPD1 ALPG ABCC6 HSD17B8 ACSM5 CYP3A4 GPX4 ABCC10 GGT5 YY1 POR SOD2 ABCG8 DCTD AMPD1 MRPS2 HTRA2 ALDH5A1 ABCC11 AMT LARS2 BSG PRL EEF1A2 INS-IGF2 AK5 MPI ATP6V1B2 ALDH1A1 ALDH4A1 LAP3 APOA2 GSTZ1 CANX PDE8A OSGEPL1 ENTPD8 ABCA5 TAP2 DHDDS ABCB5 GGT1 ALDH3A1 PDPR ABCB9 ABCB4 TGFA IDE GPX5 FBXO3 ABCA9 AK1 ABCA12 ACADM FKBP2 MPP4 ABCG1 PINK1 ASNS PRDX4 ACP1 CD38 ALPI ABCB8 ABCB6 NFKB1 MAPK14 SLC37A3 ABCC3 MPP2 SDR9C7 ABCA10 GGTLC1 ABCG2 PYGB GALT LEPR
Column: 12864_2019_6398_MOESM1_ESM.xlsx-E_coli_EC4115-Unnamed_3

Genes (112): GGT1 NDOR1 SYVN1 TYMS ABCB6 ASRGL1 TAP2 MME PFKL ALDH4A1 GSTZ1 HTRA2 ABCA10 UBA52 GGTLC1 ABCD1 GOT2 OSGEPL1 ANKAR ACVR1 CFH SART3 PECR APP PNP ABCC4 CANT1 ABCG2 AGMAT DLD PRLR ABCA9 KHK GOT1 ABCB4 GPX4 SOD2 ENTPD4 ACAD11 ACSM5 ABCC3 ABCA12 NPPB ALPG HSD17B11 ABCC6 ACP1 NOS3 DHRS9 DHRS7 ALOX5 GBE1 ABCC10 ALDH16A1 CBS UBE2J1 ATP6V1B2 NPPA TNF ARG2 ABCG4 MGST2 ABCB8 ITGA2B TXNRD3 GSTA2 ALDH3A1 PYGB EMCN ALDH9A1 ABCA5 ACSM3 PFKFB4 YY1 DERL1 TP53RK AMPD3 ABCB1 ABCA6 PDPR ABCG1 ACO2 ABCB5 GALT ENPP1 MPI GGT5 ALDH3B1 ABCG8 ALDH1L1 AMT G6PD ABCC11 OS9 ALPI DHDDS GPX5 CTH P3H1 GMPS ATIC SLC37A4 EEF1A2 IDE BDH2 SDR9C7 ABCC9 ABCB9 ABCA2 ABCC8 UXS1 CS
Column: 12864_2019_6398_MOESM1_ESM.xlsx-E_coli_EDL933-Unnamed_1

Genes (104): HSD17B8 CANX ABCB6 SLC37A2 GPX4 ABCA9 AK2 MPP4 ABCG2 NDUFS2 ENTPD8 YY1 SDR16C5 GGT5 ABCA5 CTH ALDH4A1 TGFA EEF1A2 MRPS2 OGDH AK7 DPEP1 ALDH3B2 AMPD1 GGTLC1 ABCB8 E2F1 ALPI BSG PYGB ASNS PDE8A INS-IGF2 GOT2 PDPR MPI ABCA10 SLC37A3 IMPDH1 H6PD ATP6V1B2 ACP1 POR GALT FBXO3 ABCB9 NMNAT2 GPX5 ALDH3A1 ABCC11 ABCA12 NFKB1 HTRA2 TAP2 ALDH5A1 PRL LARS2 SOD2 CYP3A4 APOA2 ABCA6 ABCC3 AMT ABCC4 ABCA2 DHDDS ABCG1 TYMS CCDC6 ABCG4 ABCB5 ABCC10 GSTZ1 ABCC9 ABCB1 ABCG8 PINK1 AK1 FKBP2 DLD ABCC6 ACADM GUSB ALDH1A1 ACSM5 MPP2 LEPR SDR9C7 IDE CD38 CASK ENTPD1 PRDX4 LAP3 MAPK14 ALPG GGT1 AK5 OSGEPL1 ABCC8 PPIA ABCB4 DCTD
Column: 12864_2019_6398_MOESM1_ESM.xlsx-E_coli_EDL933-Unnamed_3

Genes (111): ABCA5 ATP6V1B2 ABCC11 PNP HSD17B11 IDE NDOR1 CTH DHDDS SDR9C7 UBE2J1 TNF GSTZ1 ABCB9 DERL1 CBS GPX4 ABCC4 ALDH4A1 GMPS TAP2 OS9 DHRS7 ACVR1 CANT1 ALPI UBA52 ABCB6 ALDH9A1 ALPG SOD2 UXS1 ABCA12 EMCN SLC37A4 ASRGL1 GGTLC1 DHRS9 ITGA2B ACP1 ANKAR ABCC6 ATIC ABCG4 ALDH3B1 ABCA2 PFKFB4 AGMAT ABCG2 GSTA2 PECR BDH2 SYVN1 AMT GGT5 ABCB4 CFH PRLR MPI ABCC3 KHK TYMS NPPA MGST2 TXNRD3 GBE1 ABCG1 ABCA10 ACO2 ABCC9 APP AMPD3 ALDH3A1 ENTPD4 GALT PDPR GOT1 ABCA6 PFKL ALDH16A1 HTRA2 OSGEPL1 GGT1 ENPP1 ALDH1L1 ABCC10 ALOX5 GOT2 ABCC8 ACSM3 CS ABCB5 ACAD11 P3H1 ABCA9 GPX5 ABCB1 SART3 MME G6PD EEF1A2 TP53RK ABCB8 NPPB ACSM5 ABCG8 YY1 ARG2 DLD ABCD1 NOS3
Column: 12864_2019_6398_MOESM1_ESM.xlsx-E_coli_Sakai-Unnamed_1

Genes (103): ABCB6 PRL YY1 LARS2 NFKB1 PRDX4 ABCC9 ALDH4A1 LEPR PDPR ENTPD8 H6PD ALDH3B2 CANX IMPDH1 HSD17B8 GALT SLC37A3 GOT2 ATP6V1B2 AK1 ABCB9 ABCA5 PINK1 AK7 PYGB PDE8A ABCA9 GSTZ1 BSG ABCA2 OGDH ALDH1A1 SDR9C7 NDUFS2 CTH AK5 GGTLC1 GGT1 ABCC11 ASNS DCTD ABCG2 ABCB5 HTRA2 ABCC3 CCDC6 GPX4 ACADM TGFA CASK ALDH3A1 FKBP2 SDR16C5 FBXO3 ABCG8 INS-IGF2 ENTPD1 LAP3 ABCB8 DLD ABCC6 POR MPI ALDH5A1 CD38 CYP3A4 ABCB4 NMNAT2 IDE MAPK14 ABCC10 AK2 ACP1 AMPD1 SOD2 GGT5 ALPI ABCC8 ABCC4 ABCA12 DPEP1 EEF1A2 E2F1 ABCA6 AMT SLC37A2 MPP2 MRPS2 PPIA ABCG4 OSGEPL1 ACSM5 TAP2 TYMS ALPG ABCA10 ABCB1 GPX5 APOA2 MPP4 ABCG1 DHDDS
Column: 12864_2019_6398_MOESM1_ESM.xlsx-E_coli_Sakai-Unnamed_3

Genes (101): SDR16C5 PDPR CYP3A4 HTRA2 EEF1A2 ABCA12 GPX4 GGTLC1 APOA2 ABCC11 LAP3 ABCA5 BSG ALPG PPIA ABCB1 NDUFS2 ABCG4 PINK1 ABCB6 GALT ABCG8 ABCC6 NFKB1 AMPD1 AK2 INS-IGF2 ABCB8 ASNS HSD17B8 ALDH3B2 ENTPD1 OSGEPL1 ENTPD8 ALDH4A1 ALDH1A1 GSTZ1 LEPR ABCC4 FBXO3 GOT2 ABCC3 GPX5 ACP1 ALDH3A1 ABCA2 FKBP2 TGFA PRDX4 AMT SOD2 AK1 ABCB5 DLD IDE ACADM TAP2 YY1 SLC37A3 GGT5 ABCA6 ABCG1 MPP4 PYGB DPEP1 ABCC9 LARS2 CD38 NMNAT2 ABCA9 DHDDS SDR9C7 ABCB4 MPP2 OGDH IMPDH1 ABCC10 CCDC6 ABCA10 PDE8A MAPK14 CANX ABCB9 DCTD SLC37A2 PRL AK7 MRPS2 GGT1 ACSM5 CASK POR ALDH5A1 ABCC8 AK5 ABCG2 ALPI H6PD GUSB MPI CTH
Column: 12864_2019_6398_MOESM1_ESM.xlsx-E_coli_TW14359-Unnamed_3

Genes (113): OSGEPL1 OS9 PFKFB4 ITGA2B ABCG1 ABCC9 ABCA6 ASRGL1 ARG2 TP53RK ABCD1 SOD2 ALDH1L1 BDH2 GSTA2 ABCB6 DHRS7 GPX4 ABCB8 NDOR1 ACP1 DERL1 NPPB NPPA G6PD ALPI CANT1 PDPR ABCG8 ANKAR ENPP1 GPX5 AGMAT ABCC3 GGT5 ATIC IDE MME CS ALDH4A1 ABCA12 DHDDS UXS1 AMPD3 ABCB9 ABCG4 ATP6V1B2 P3H1 SLC37A4 GOT1 ALOX5 ACSM5 ENTPD4 ABCC10 ABCA5 ALDH3A1 MPI ALDH16A1 PYGB ACVR1 EMCN TXNRD3 TNF PFKL ALDH5A1 ABCG2 NOS3 MGST2 EEF1A2 ACAD11 SYVN1 ABCA2 YY1 HTRA2 GALT UBE2J1 ABCB5 PECR ALDH9A1 CBS GMPS ABCA10 ABCB4 ALPG ACO2 GOT2 CTH ACSM3 CFH GBE1 SART3 ABCC8 ABCB1 PNP ABCC4 GGTLC1 ABCA9 DLD GGT1 ALDH3B1 GSTZ1 SDR9C7 ABCC6 TYMS PRLR AMT KHK HSD17B11 ABCC11 UBA52 APP DHRS9 TAP2
Column: 12864_2019_6398_MOESM1_ESM.xlsx-E_coli_MG1655-Unnamed_1

Genes (107): AK7 PPIA ABCA5 ABCA12 CD38 SLC37A3 HTRA2 AK5 PDE8A MPP2 ABCB1 EEF1A2 ABCA6 ABCG1 ABCG8 ABCC4 LARS2 RPE GUSB ACSM5 FBXO3 ENTPD8 ALDH3A1 YY1 LAP3 PYGB ABCB5 SDR9C7 GPX5 TAP2 E2F1 PINK1 IDE CANX PDPR MPI SDR16C5 PRL GGT5 CASK AK1 ABCA9 ALPG POR ABCC11 NFKB1 DHDDS INS-IGF2 ABCB9 TGFA CTH ABCC6 NDUFS2 ABCC9 ABCC10 ABCC8 ATP6V1B2 APOA2 ABCB6 GSTZ1 FKBP2 BSG OGDH GGTLC1 ABCC3 ABCB4 ENTPD1 DPEP1 SLC37A2 TYMS ACP1 CCDC6 GGT1 DLD ALDH9A1 ALDH1L1 OSGEPL1 CYP3A4 H6PD ALDH5A1 GOT2 AK2 ALDH3B2 DCTD ABCA10 MPP4 GALT SOD2 MRPS2 PRDX4 AMT ALPI ALDH1A1 ACADM GPX4 IMPDH1 ABCB8 AMPD1 ABCG4 ALDH4A1 MAPK14 NMNAT2 ASNS ABCG2 HSD17B8 LEPR ABCA2
Column: 12864_2019_6398_MOESM1_ESM.xlsx-E_coli_MG1655-Unnamed_3

Genes (107): ASRGL1 PNP CANT1 NDOR1 ABCC10 GPX4 GGT1 ALDH9A1 DLD NPPA OS9 ACSM5 ABCB8 ALDH3B1 ABCG2 SOD2 ACSM3 DHDDS ABCA6 ACO2 GPX5 ABCC11 ALPG TAP2 ACAD11 UBA52 YY1 CFH TP53RK ENTPD4 ABCB4 SLC37A4 UXS1 P3H1 PDPR PFKFB4 ALDH3A1 ABCB1 AMPD3 AMT ABCC9 EMCN CTH GSTZ1 DHRS7 TXNRD3 ATP6V1B2 CBS ENPP1 ABCA2 ALOX5 APP G6PD PECR ALPI GOT1 HTRA2 ABCG4 BDH2 ABCC4 AGMAT ARG2 ITGA2B SYVN1 ALDH16A1 HSD17B11 ABCA10 ANKAR GSTA2 ABCG8 ABCA12 SDR9C7 ACP1 ABCA9 IDE MGST2 TNF ABCC6 ALDH4A1 MME GGT5 ACVR1 EEF1A2 UBE2J1 ABCC8 MPI OSGEPL1 NPPB GALT CS SART3 PFKL PRLR NOS3 ALDH1L1 GGTLC1 GMPS ATIC ABCC3 DERL1 ABCG1 TYMS ABCA5 DHRS9 ABCB5 ABCB9 ABCB6
Column: 12864_2019_6398_MOESM1_ESM.xlsx-Shigella_dysenteriae-Unnamed_1

Genes (98): ABCC8 AK5 LEPR GALT ABCA2 ALPG ACADM PRDX4 PINK1 MAPK14 ABCA12 ALPI MPP2 GGT5 ABCC10 GPX5 TGFA OSGEPL1 SDR9C7 ABCB6 DPEP1 DHDDS ABCA5 POR YY1 ALDH3B2 ALDH3A1 DCTD GOT2 PPIA ABCC11 ABCC3 E2F1 ENTPD8 OGDH LARS2 ACP1 SLC37A3 PDPR CD38 HSD17B8 GSTZ1 BSG PDE8A ABCG8 SLC37A2 ABCC6 INS-IGF2 MRPS2 NMNAT2 NDUFS2 MPI ABCB4 AMT ABCC9 GGT1 PRL IDE AMPD1 ABCB5 SOD2 CASK ABCB1 ABCA6 HTRA2 ACSM5 ABCB9 GPX4 DLD IMPDH1 NFKB1 AK2 ENTPD1 ABCC4 GGTLC1 AK7 FKBP2 ABCG2 TAP2 ALDH5A1 ASNS ALDH4A1 ABCB8 ALDH1A1 CANX ABCG1 TYMS APOA2 ABCA10 ABCG4 SDR16C5 MPP4 AK1 LAP3 FBXO3 ABCA9 H6PD EEF1A2
Column: 12864_2019_6398_MOESM1_ESM.xlsx-Shigella_dysenteriae-Unnamed_3

Genes (104): PFKFB4 GGTLC1 ABCG1 GALT OS9 MPI UXS1 ABCB4 HTRA2 ABCC4 TXNRD3 ACP1 ATP6V1B2 UBA52 GPX4 ABCG4 NPPA NPPB NOS3 KHK ASRGL1 ABCA5 CANT1 ABCB6 EEF1A2 ALDH9A1 SLC37A4 ABCG8 SOD2 DERL1 E2F1 CS GMPS GGT1 UBE2J1 AGMAT ACO2 ABCC9 GGT5 ALPG CTH ABCB9 ABCC8 TP53RK EMCN TAP2 ABCB5 ARG2 YY1 P3H1 ALPI ABCA2 ALOX5 PNP MME CFH ACSM5 ACVR1 ABCC3 GOT1 PFKL CBS ABCA10 ENPP1 BDH2 MGST2 IDE NDOR1 ABCD1 GSTA2 ABCC10 ACAD11 ABCA9 APP TNF PRLR ABCC11 ANKAR GPX5 SDR9C7 ENTPD4 ABCC6 OSGEPL1 ABCA6 DHDDS AMPD3 SART3 SYVN1 ABCB8 ABCA12 TYMS HSD17B11 DLD GBE1 ITGA2B PDPR ABCB1 ACSM3 PECR G6PD ATIC AMT ABCG2 GSTZ1
Column: 12864_2019_6398_MOESM1_ESM.xlsx-Shigella_flexneri-Unnamed_1

Genes (96): NDUFS2 CANX ABCA5 GALT ABCA6 PYGB H6PD BSG ALDH1A1 ACSM5 MPP2 ASNS MPI ALPG ABCC4 FBXO3 GGT1 AK1 PRL PDPR IDE AK2 ABCC6 HTRA2 PINK1 CD38 ABCG8 AK5 POR MAPK14 ABCC9 NFKB1 DLD GGTLC1 MRPS2 CASK DPEP1 IMPDH1 PRDX4 ABCB9 TGFA SLC37A2 ABCA9 SLC37A3 AK7 ABCB5 AMT ABCA12 OSGEPL1 YY1 NMNAT2 PPIA ABCC3 LARS2 ABCG4 HSD17B8 LEPR GGT5 GOT2 ABCB6 APOA2 ABCG1 FKBP2 ALPI ACADM ABCC10 GPX4 ACP1 ABCA10 DCTD TAP2 GSTZ1 ALDH5A1 ABCC11 MPP4 ENTPD1 ABCB1 ABCB8 ABCA2 ABCC8 ALDH3B2 AMPD1 ENTPD8 ALDH4A1 ALDH3A1 GPX5 SOD2 PDE8A ABCB4 EEF1A2 DHDDS CTH OGDH LAP3 INS-IGF2 ABCG2
Column: 12864_2019_6398_MOESM1_ESM.xlsx-Shigella_flexneri-Unnamed_3

Genes (116): ANKAR APP ABCB1 GBE1 NGF GMPS FKBP1A DLD MME ABCC6 TOP2B ABCG8 PRIMA1 ACP1 ALDH9A1 MPI NPPA GGT5 ABCA2 AK1 ENTPD1 OSGEPL1 ABCB9 DHDDS ACSM3 ACSS2 ABCC4 SOD2 PECR ABCB4 TP53RK SLC37A4 YY1 NDOR1 SART3 ABCA10 EEF1A2 ABCB5 TGDS PRLR EMCN TNF TAP2 ABCB8 CS COLQ ABCC8 GSTZ1 GGT1 ATP6V1B2 P3H1 ABCB6 BDH2 TXNRD3 TSSK3 ISCA2 ASRGL1 ABCA9 NOS3 ARG2 ABCC9 ABCC10 PIN1 G6PD DCTD HSD17B11 HSPG2 ALOX5 ALPG ABCA12 ABCA6 PDPR GOT2 ACSM5 AK7 CES5A CBS UBA52 GOT1 ABCA5 ALDH3B1 GGTLC1 B4GALT2 LALBA AMPD1 NRXN1 PNP GPX4 GALT ABCC11 ENPP1 ALPI RIPK3 ACO2 AGMAT GPX5 TYMS GSTA2 ATIC MGST2 GBA3 ABCG1 AMPD3 ABCC3 NPPB DLG4 ABCG2 ACVR1 SDR9C7 GUSB CDK2 ABCG4 UXS1 AMT ENTPD8 IDE
Column: 12864_2019_6398_MOESM1_ESM.xlsx-Salmonella_enterica_Typhi_CT18-Unnamed_1; 12864_2019_6398_MOESM1_ESM.xlsx-Salmonella_enterica_Typhi_Ty2-Unnamed_1

Genes (101): CES3 E2F1 ABCC6 KHK GPX4 NFKB1 ABCB9 ALPG AK5 OSGEPL1 ABCA6 ABCA12 ABCC9 SLC37A2 INS-IGF2 ENTPD4 DCTD ABCC8 TAP2 ABCG4 LARS2 ACSM5 AMT GMPPB TGFA GOT1 ABCA2 ABCC4 GOT2 ABCB5 CES1 UXS1 ABCB6 RDH8 PDE8A ABCA10 GPX5 ABCG2 ENPP1 LAP3 ALDH1A1 APOA2 SDR9C7 ABCB8 SDR16C5 AMPD3 GGT5 IDE CANX PGM2 PECR ABCB1 FBXO3 PRDX4 ALPI GALT GBA3 ABCA9 UGT1A7 YY1 STK16 PRL LEPR ALDH3A1 ALDH3B2 PPIA TOP2A SOD2 CD38 ABCC11 APP ASNS PYGB ATP6V1B2 ATIC FKBP1A HSD17B8 GGTLC1 GGT1 BSG ALDH4A1 DPEP1 ABCG8 CDK5 ABCB4 PNP FKBP2 CYP3A4 MPI RDH5 DLD ABCG1 EEF1A2 GSTZ1 ABCA5 H6PD ABCC3 NMNAT2 CANT1 POR TYMS
Column: 12864_2019_6398_MOESM1_ESM.xlsx-Salmonella_enterica_Typhi_CT18-Unnamed_3; 12864_2019_6398_MOESM1_ESM.xlsx-Salmonella_enterica_Typhi_Ty2-Unnamed_3

Genes (120): ABCC9 ABCB8 ENPP1 TP53RK SEL1L3 PECR ARG2 GGT5 DCTD DHDDS ABCC6 UXS1 BDH2 TYMS ENTPD8 ANKAR ACO2 PDPR ABCC8 ENTPD4 FKBP1A IDE NOS3 ABCA6 MME P3H1 ALDH9A1 ABCA10 GBE1 OSGEPL1 PNP ABCB1 ABCA9 SLC37A4 GPX4 AGMAT GGT1 SOD2 EEF1A2 CANT1 SYVN1 ABCG4 ISCA2 ABCB5 AMPD1 ATIC ALPI COLQ ABCB6 SART3 HSD17B11 AMT DLD G6PD ABCA12 TAP2 HSPG2 ABCC11 CES5A ABCA5 ABCC10 GMPS ABCG8 AMPD3 NRXN1 AK1 UBA52 EMCN ABCG2 TOP2B GGTLC1 ACSS2 PRLR UBE2J1 ACVR1 PIN1 GOT2 GOT1 ALOX5 TNF ENTPD1 NDOR1 CBS GSTA2 ACSM5 TOP2A NGF GALT ALPG YY1 CS ALDH3B1 DLG4 ABCC3 OS9 TXNRD3 ATP6V1B2 GPX5 AK7 B4GALT2 ABCG1 LALBA APP GSTZ1 SDR9C7 GUSB ABCA2 ABCB9 NPPA NPPB PRIMA1 ACP1 ASRGL1 ABCC4 GBA3 SEL1L MGST2 ABCB4 MPI ACSM3
Column: 12864_2019_6398_MOESM1_ESM.xlsx-Salmonella_enterica_Typhimurium-Unnamed_1

Genes (108): ASNS ALPI KHK ABCA6 OSGEPL1 ABCG4 ENTPD4 MPI ALDH3B2 EEF1A2 GOT2 ABCA5 RDH8 SDR9C7 ENTPD1 SDR16C5 PNP ATP6V1B2 ABCC8 APOA2 ACSM5 ABCB6 AK7 INS-IGF2 TYMS PRL GPX4 PRDX4 ABCB1 ABCA12 APP AK5 ABCA2 DCTD FKBP2 ALDH4A1 SOD2 ENPP1 ALPG NFKB1 PPIA AK1 LARS2 ABCC6 TGFA FKBP1A LAP3 ABCC11 SLC37A2 LEPR CANT1 DLD UXS1 ABCG8 AMPD1 HSD17B8 TAP2 UGT1A7 GGT1 ALDH3A1 YY1 DERL1 GPX5 IMPDH1 ABCC9 H6PD ATIC POR CES1 GMPPB GALT NMNAT2 SEL1L3 ENTPD8 GGTLC1 RDH5 ABCB5 ABCB8 IDE AK2 PYGB PDE8A ABCC4 ABCB9 PGM2 ABCG2 ABCA10 GBA3 FBXO3 ALDH1A1 GGT5 ABCA9 BSG AMT CYP3A4 CD38 ABCB4 PECR ABCC3 AMPD3 CANX SEL1L DPEP1 CES3 E2F1 ABCG1 GOT1 GSTZ1
Column: 12864_2019_6398_MOESM1_ESM.xlsx-Salmonella_enterica_Typhimurium-Unnamed_3

Genes (62): GGT5 ABCA9 ACO2 TAP2 TGDS PRLR ABCB9 ABCB1 ABCA2 ABCB4 ABCC4 GMPS ENTPD4 ABCA12 ENTPD8 ABCC3 AMY1A ACVR1 PNP DPEP1 LAP3 ABCB8 ABCB6 FKBP2 EEF1A2 BSG ABCA5 NFKB1 GSTZ1 AMY1B LEPR AK7 ABCC6 ABCC9 ABCB5 YY1 AMY2A PDE8A APOA2 GALT OSGEPL1 ABCA6 SOD2 GGT1 EMCN GGTLC1 ENPP1 ABCG4 ABCG8 DCTD ABCC10 ABCC11 SLC37A2 ABCG1 ABCC8 PYGB TYMS ABCA10 SLC37A3 CANT1 ETNPPL TNF
Column: 12864_2019_6398_MOESM1_ESM.xlsx-Vibrio_cholerae_N16961-Unnamed_1; 12864_2019_6398_MOESM1_ESM.xlsx-Vibrio_cholerae_O395-Unnamed_1

Genes (64): ABCB8 AK1 ABCB9 ABCC8 MAPK14 GBE1 ABCA12 ACSM5 SPTLC1 AK5 ABCB4 AMY1C SPTLC2 ARG2 ABCB5 CD38 ETNPPL DLD PPIA PINK1 ABCA10 GGT5 GGT1 AK2 ABCC3 ENTPD1 CFH ABCC11 ABCC9 GSTZ1 AMY1B AMY1A AMPD3 ATIC IMPDH1 ABCA9 SLC37A4 NMNAT2 ABCG2 ABCB1 DHDDS ABCC6 TAP2 GGTLC1 TP53RK ABCG4 ABCG8 APP TXNRD3 ALAS2 ABCC4 ACO2 AMPD1 PEX5 UXS1 ABCA5 ANKAR ABCC10 YY1 ABCD1 ABCG1 ABCA2 ABCB6 ABCA6
Column: 12864_2019_6398_MOESM1_ESM.xlsx-Vibrio_cholerae_N16961-Unnamed_3; 12864_2019_6398_MOESM1_ESM.xlsx-Vibrio_cholerae_O395-Unnamed_3

Paper: PMC6935094
